Gene lists read by software from the paper's tables and supplementary files (Rummagene). Names were converted to human gene symbols, whatever the organism studied; row order is not kept.

Genes (5): MINK1, BIRC3, MYC, NF2, CSNK1E
Column: CAM4-10-3139.nxml--Gene
Caption: LASSO and multivariate Cox regression analyses were conducted to construct the HRG‐based model (Figure **4**)  Multivariate Cox regression analysisBIRC3CSNK1EMINK1MYCNF2

Paper: PMC8085948
